Paper: PMC5998198
Gene lists read by software from the paper's tables and supplementary files (Rummagene). Names were converted to human gene symbols, whatever the organism studied; row order is not kept.

Column: BMRI2018-7148023.nxml--Primers
Caption: for qRT-PCR of fibronectin, α-SMA, Myc, EZH2, and HDAC1~11. qRT-PCR primers are shown in **Table 1**  Primers used for qRT-PCR and cloningSenseGAPDHU6miR-26bFibronectinα-SMAMycEZH2HDAC1HDAC2HDAC3HDAC4HDAC5HDAC6HDAC7HDAC8HDAC9HDAC10HDAC11EZH2-3′UTR-WT-lucEZH2-3′UTR-MT-luc
Genes (13): EZH2 GAPDH HDAC1 HDAC10 HDAC11 HDAC2 HDAC3 HDAC4 HDAC5 HDAC6 HDAC7 HDAC8 HDAC9
